Paper: PMC13764022
Source: Rummagene, which extracts columns of genes from supplementary tables. Genes are given as human symbols even where the study used another organism, and not in the table's order.

Column: v1.xml-Table_1-Molecular_Marker
Genes (10): ACTA2, YAP1, ALPL, PTK2, SPARC, WWTR1, ROCK1, BGLAP, VCL, RUNX2

Column: v1.xml-Table_2-Gene
Genes (15): TGFB1, KDR, CDH5, CCND2, CLDN11, ICAM1, ACTB, VEGFA, VWF, VCAM1, NOS3, GAPDH, RUNX2, LSS, PECAM1

Column: v1.xml-Table_3-Target_Gene
Genes (11): ALPL, PTK2, WWTR1, RUNX2, ROCK1, ACTA2, SPARC, BGLAP, GAPDH, VCL, YAP1
